Paper: PMC12308517 (part 1 of 4)
Source: Rummagene, which extracts columns of genes from supplementary tables. Genes are given as human symbols even where the study used another organism, and not in the table's order.

Column: CB-006-D5CB00171D-s001.pdf-0-PHB2
Genes (5): LDHB, MDH2, VDAC1, LDHA, DSP

Column: CB-006-D5CB00171D-s002.xlsx-Volcano_STING_NBII165-EntryName; CB-006-D5CB00171D-s002.xlsx-Volcano_STING_NBII165-Entry
Genes (1571): RTCB, GCN1, TTYH3, HYOU1, TIA1, CLIC4, PPIE, TSNAX, MLEC, RABL6, PAIP1, PRMT1, NENF, NONO, ECE1, CAPZB, AHSA1, CNOT9, CPSF2, CD81, TACO1, BCCIP, RAC1, TTC4, SCRIB, SCAP, REEP3, LEMD3, PTGR2, ANXA5, TECR, CTH, SLC33A1, AGL, KIFBP, EEF1B2, COMT, RAP2C, UBXN4, SNX2, MCM6, COX5B, CD2AP, ADRM1, GPAA1, HK2, COPE, RFC5, PSMD1, LIN7C, SRP14, TMTC3, VAPB, WDFY1, TMX4, VDAC3, GGT7, CHP1, DESI2, UQCC5, RTN3, APEX1, YRDC, RHEB, SLC25A32, BCAT1, GMFB, PHGDH, UBE2M, SLK, PSME4, NAA25, TRIM28, CLDN1, DHRS4, RBM4, TIMM50, TMED4, PEX13, CISD2, OAT, ALCAM, NSF, PTGR3, IFIT5, MPI, SF3B5, NOP58, YIPF3, CDK6, NUDC, TAF15, SRRM2, ATRX, PYGL, GPD1L, TBCB, LSM6, EI24, SF3B4, GIPC1, UCHL5, IPO11, WDR77, TBCA, KLRG2, HINT3, MBOAT7, ORC5, ASH2L, YIPF4, EEF1G, PKN2, PUF60, PPM1F, IPO9, EXOC7, PFDN5, GPAT4, GHITM, RAB35, TWF2, MOXD1, ABCD3, ALDOA, CDC37, WFS1, MAPK1, IGSF8, TWF1, NOC2L, IDH3G, CUL3, TRUB1, XPO6, RALA, BCAP29, LMAN2, RAB1B, P4HB, PLP2, UQCRB, XRCC5, MAP1B, HSDL2, SUMO1, ATP6AP2, STIP1, GRWD1, STX6, MOGS, RAB5B, RAB4A, CELF1, PUS7, CANT1, RBM12, CCAR2, BCAT2, MYCBP, SF3A2, SMDT1, NUP93, RAB3D, ERO1A, NDRG3, NFS1, WDR44, SUN2, HEXA, RAB6A, FLNA, STING1, NME2, IMPA1, GFPT2, ASIC1, NUP98, PPIA, TNPO1, CD276, UFD1, RAB2B, NBEA, F11R, ABHD5, EXOC8, SMARCB1, ARMC6, EIF3B, HNRNPK, TRIP12, SF3B3, PSIP1, UPF1, YIF1A, UQCR11, MFSD1, COQ8A, SELENOT, EFNB2, CNBP, IRS4, OSBP, USO1, SPART, FADD, ERP44, CMC2, MRC2, ENPP4, ETFB, AP2A2, BLVRB, HMGB1, GSTP1, MICOS13, CIAO2B, PRORP, PPP1CB, DDB1, OSGEP, CSTF2, ZC3H4, ATG7, TCAF1, ELAVL1, COX5A, BPNT2, GRB2, SRSF7, ENPP1, MMS19, PCCA, QKI, NCDN, PCID2, NEFM, RNPS1, ORC4, IFT27, PSMG1, TTC1, MT-CYB, TFG, OSTF1, BET1, MGAT2, ACTB, RACK1, HSPB1, SNRPD2, RBM3, PSME3, RNFT1, ERG28, SFPQ, SRSF2, RDH14, TIAL1, ACSL6, GDE1, DEK, RAB5C, PDS5A, CD99, HDAC1, PVR, PEX3, ZC3HC1, CDK5, SETD3, CD151, LDHB, CAP1, CYB5A, SPHK2, SAAL1, RFC4, RAB24, PIGT, RAP1B, THOC3, PLD3, MYL6, CWC22, CASQ2, MBD3, TRABD, COX16, NIT2, WAPL, ATP5MG, BRD2, MCM3, RRM1, ARL8B, ATG3, SCYL2, NRM, PCCB, MTX2, HNRNPF, PTPRF, SRSF5, TSN, PRDX5, GLRX5, RTN4, HNRNPD, AMOT, SGPP1, NAAA, GLDC, AASS, RTCA, NTPCR, PIGG, EWSR1, ESYT1, XPO1, HMOX1, NPM1, PEBP1, UBE2S, CDK4, MFN2, ATP5PO, RDH13, DNAJC19, MTCH2, MIF, XPO7, ARIH2, VTI1B, SMC1A, CYCS, STT3B, PGK1, TMEM259, ARL15, GSK3A, VDAC1, HEXB, JTB, XPOT, SART3, PARK7, RBM39, TRNT1, TYRP1, RAD50, ACSL4, PDCL3, NUP54, PPP6R3, TPD52, RAN, UFM1, FUBP1, SMC3, XIAP, FITM2, GNA13, AJAP1, PODXL, DCXR, APLP2, JAGN1, PHB1, SRSF8, G6PD, TOR3A, LMNA, NOSIP, TLE3, DKC1, FANCI, ARL3, AP1S1, UBA6, HMGB3, PYGB, BLMH, CPSF6, PGM3, CIRBP, SNX5, UQCR10, COX7B, COPB2, KRT85, GNAI2, NUDT21, LSM12, NSUN2, COPZ1, STAG2, MYDGF, TES, STIM1, HPRT1, FAHD1, PA2G4, ADH5, CPNE3, PTGES2, CBX3, EGR4, GOSR1, COX11, ENSA, MTX1, CALD1, NPM3, COX15, HMGN1, LSR, DCD, TP53RK, TBCE, CLCN3, VTA1, RBBP5, SYPL2, AP1M1, DHX9, LYRM7, GSPT2, ILF3, ALG11, RPRD2, ASNS, REEP4, ICMT, HDAC2, ANO10, NDE1, VPS35, DTD1, PAM16, HM13, NAMPT, BROX, GNAQ, COG7, SPTBN1, ATP5MK, APEH, MEMO1, IPO7, GRSF1, DCTN2, TIMM29, RAD21, NSDHL, OTUB1, IPO4, UTP25, PCBP2, SYPL1, CUL2, SYS1, EIF3G, PELO, PBDC1, TRIR, GGCT, GDAP1, MPZL1, ACLY, SBDS, HIGD2A, CSDE1, HADHA, HADHB, NKRF, TPR, NUMA1, KHDC4, TXNRD1, LDHA, SND1, SPNS1, PPIH, ACADM, RAB29, RBX1, XPO5, ANXA6, CCAR1, DCAKD, BZW2, MMGT1, RAB14, ILK, SF3B1, LARP4, SLC25A26, CDK2, DSC1, CPNE1, NUP85, GRIK1, H1-10, GNAI3, RHOA, RGS10, CWC27, OGT, DCUN1D1, BDH2, AP3D1, ECH1, GMPR2, MCAM, PPP5C, COPA, TNPO3, MAP4, PIN1, SRPRA, IPO5, SACM1L, FAF1, PNKD, PEX16, SYAP1, APOL2, PGP, ATXN10, CLGN, MAIP1, CMBL, FUS, PPM1L, NEMP1, GSTM2, RAP1A, PREP, ALG1, UBE2O, HEBP1, SPAG1, AP3S1, AGK, HIBCH, FKBP5, DDX6, SUMO2, ENAH, DHRS1, ACOT7, VAMP7, DHDDS, FZD7, ELOB, PFDN1, ATP5PD, TIGAR, SARNP, NUP88, AP1AR, PPT1, REEP5, BSDC1, FKBP8, SURF4, ODR4, TMED3, FNTA, EHD1, FBXO22, NFU1, AGTRAP, COQ7, SLC30A5, PLS1, RAP2B, YKT6, RBM25, MCMBP, NXN, ABCB7, UQCRQ, AP1B1, PRPF19, CERS1, ZYX, TRA2B, CNIH4, AMFR, MTPN, RAB18, MOB1B, STK26, COX20, RBBP7, STOM, FTO, SLC44A1, CD320, WDR1, VTI1A, EMC3, RAB8A, GBF1, PAK1, GRIK4, PLOD1, TMX2, RFK, CHTOP, CHERP, RNF20, ECI1, PHB2, TBPL1, WDR41, NUCKS1, GMPPA, NUDT5, FIS1, RHOB, DDX18, RCE1, ARF4, PPP1CA, UGDH, GNA11, ATAD1, RFT1, PLPP3, NPLOC4, COPS5, CMC1, CERS6, DRG2, SET, TFB2M, MCM5, RPAP3, PLIN2, GLMN, DHRS7, AUP1, FAF2, UBAC2, CNOT1, NUP58, ARCN1, STAT3, SLC25A30, CUTA, TKT, ALDH5A1, ACAA1, DDX23, COQ9, RRAS2, CCNK, BET1L, DCPS, GCDH, DDX50, PANX1, MTDH, PABPC1, TXLNA, SC5D, MCM7, UBA3, PIGK, SCYL1, ABCE1, EMB, NAT14, C1QBP, PAFAH1B1, LMNB2, SPCS2, NDC1, STON2, VMP1, VAMP8, SRPRB, DLD, MTA1, NEFL, PSMF1, CDV3, YIPF5, SF3B2, NAA50, MCM4, CCDC6, AP2B1, BRAT1, NOP9, TIMM23, RAP1GDS1, SCFD1, U2AF2, ATP5F1E, RTN2, SDHA, POP1, CERS2, DNMT1, FMC1, SREK1, DSG2, CKLF, UFL1, THOP1, ACOX3, CSNK2B, TMED1, PDCD6, LUC7L, TMUB2, PCNP, CSK, UBE2K, TPBG, DCTN1, MAT2B, SLC61A1, SF3B6, PSMD7, PTPRJ, PPID, HACD2, GNPAT, P3H1, PPP1R3A, PON2, PRDX6, SYMPK, SSU72, PDIA6, UBR7, PCBP1, JAM3, CAV1, DCPH1, LSM4, CFDP1, ITPA, KIF5B, ADPGK, SPCS3, EMC2, UBXN7, STX12, DAG1, GFM1, MGST1, PEMT, DDOST, EIF3A, VAMP3, HGS, RRP12, CSTF3, ACOT2, RAC3, TRIM4, GMPPB, PIGS, CDC45, STRAP, STX5, PGAM5, GDPD1, QSOX2, TM2D3, DEGS1, MFSD8, RNF5, DCTN3, CD63, NPTN, ALG5, P4HA1, HAT1, SSRP1, CPSF3, SCP2, CTCF, MMAB, PSMG2, PTMA, MYH9, PTPA, PNPT1, COQ5, PFDN2, ATP7A, EIF1, TMPPE, STX16, CD82, RDH11, DNM1L, WDR82, ARMC1, ALG3, MSH6, IDI1, PNISR, CNDP2, TRMT6, CDIPT, SNX6, TTC38, CDK1, PGAM1, RCC1, SKP1, REEP2, PLOD2, DSG1, EIF3K, KTN1, MTOR, PDCD5, UBE2Z, STX3, ITGAM, NASP, LETM1, TCEA1, ETFA, TPP2, ISOC2, PABPN1, ARPC3, QTRT2, SRP68, HCFC1, MFAP3, SV2A, VWA3B, MATR3, ISOC1, XRCC6, GLTP, FKBP7, MCL1, EPHB4, TIPRL, SMC2, SNX27, FKBP4, DERL1, STK4, SKIC8, KDSR, PREB, CHDH, UBXN8, GANAB, CDC42, VAT1, IWS1, TOM1, GINS3, AIFM1, C5orf15, TPMT, NMT1, SGTA, ACSL3, ANXA7, CISD1, PEX19, TSFM, MYH10, AIP, DNPH1, GHDC, HBB, U2SURP, CHPT1, NRBP1, SSBP1, SGPL1, HNRNPM, LMAN1, MPC2, CNNM3, RAB5A, ACAD9, GNPNAT1, CKS1B, SUPT6H, RTF1, COIL, EMC6, RCN1, AP2M1, IGF2R, LSM3, FSCN1, LMBRD1, IDH3A, MPV17, BTAF1, SFXN2, PDIA3, YIPF6, NOLC1, NCBP1, KHSRP, DENR, PLEC, RIF1, STMN1, SLC31A2, PSMD3, ARV1, DPM1, POLR2B, COG5, MYG1, DHX38, RER1, TGM3, DCUN1D5, PROCR, CLCC1, NUP37, ADK, GAA, SCO2, H2AC25, DPM3, PTCD3, TOMM20, ABHD3, API5, HEBP2, GOLM1, ECSIT, CKAP4, STUB1, AIMP1, COPG1, B3GALT4, RAB2A, ARL1, STX10, COQ8B, CSN2, COG8, FBXO7, ABCC4, BPNT1, FKBP3, PSME2, COASY, PRKDC, KIF11, EGLN1, RHOG, MTCH1, ACBD3, PTBP1, MSTO1, GFPT1, TRMT1, COPB1, CBR1, TMED5, IKBIP, NUBP2, RHOT1, NKAP, PRPS2, UQCRC2, MRE11, ECI2, ADD1, GALK1, COA3, PKP1, DRG1, RRBP1, LAMP1, SON, HNRNPU, BOP1, ROMO1, SNRPA, PPIL1, PDE12, EEA1, SBNO1, RINT1, HACD3, TOMM40, MCU, DDX20, SNX4, LASP1, VAMP4, CHD4, ERP29, GGH, CARM1, PRPS1, AHSG, GPM6A, DDX5, VMA21, WLS, PLIN3, EIF3L, PPM1G, SAR1B, ALG14, FABP5, CRLS1, HAX1, SCPEP1, DHX40, PSPC1, SRRM1, CUL1, WDR18, PEF1, HACL2, LARP7, GPD2, EIF3F, VDAC2, RGS11, MTFP1, GTF2I, TPD52L1, TIMM10, KDM1A, TMUB1, PMVK, PPME1, EIF3M, ELOC, POLR2G, EEF1D, LGMN, MSMO1, RCN2, ATP5ME, KYAT3, RAB13, RAB34, DCAF7, TLN1, ARL2, DDX54, RHOT2, GPX8, ACSL1, PGM1, SUPV3L1, TPRKB, CADM1, UBL5, CLN3, OSTC, CCT6A, OXSM, SDK2, CCNB1, AGFG1, CRKL, RNF40, ISYNA1, FEN1, CSE1L, UQCRC1, COPS4, MSH2, SHOC2, VPS25, GSTK1, PIGU, EBP, CAMLG, RAB7A, MGME1, PTGFRN, SAR1A, TRAP1, MRI1, BRK1, XRN2, HMOX2, COPS8, ACTN4, RPN1, LMBR1, ANO6, DDX21, DDX1, ESYT2, ABCD2, MXRA7, EIF3H, STAM, PSMD2, CD9, AHCY, GINS4, PPP4C, COTL1, EEF1A1, PRPF31, CALR, EIF3E, RBM8A, HOOK3, RBP2, RTRAF, SAE1, BUB3, EHD4, ANXA11, OGA, PMPCB, RCC2, STX7, TOP1, LBR, SRSF4, ALDH2, CLU, CDS2, EMC8, SUMF2, RBM26, DUT, KRT86, CORO7, AGPS, RAB12, CIP2A, RBM17, APMAP, RAB21, EMC7, ABI1, CUL4B, TTC27, SYVN1, GOPC, NUCB2, UBXN1, DHX15, COPS7B, HUWE1, TMED2, HMGN2, SDHB, RP2, CERS5, CSN3, SLC31A1, NAA10, SRP72, PRDX3, CNIH1, FLNB, G3BP1, UBE2T, COG3, PSMD8, SEC63, PAK2, AAMP, CNPY2, TPM3, PLOD3, SLIRP, UAP1, ILKAP, OXSR1, AP3M1, DUS2, TBCD, UMPS, PSMD4, MFN1, NUCB1, FLNC, TMX3, PHF10, TOMM22, STX8, BNIP1, ARF6, SNW1, CLPB, VPS4B, SRP19, FHL1, ARPC2, SF3A1, PYCR2, EMC1, RBBP4, MCCC2, PNPO, UFC1, VCL, TELO2, SYK, SNX3, CKAP5, BAK1, TBL2, COQ3, VPS29, TIMM21, MTREX, HSD17B10, EIF3D, PRDX2, SLC25A14, HSPA9, SAMM50, THEM6, HDHD5, SCN2A, ASPH, ARL6IP5, MTAP, IL3RA, TOR1B, PRRC1, IFT25, CIAO1, CYBC1, COX18, EDC4, DDX46, TIMM13, TMA7, MGST2, AAGAB, PRAF2, TIMM44, PUM1, WDR4, LMF2, KLC1, PDXK, MESD, TAMM41, EIF3I, GPM6B, KPRP, ACTN1, NTMT1, HSDL1, PARP1, PGM2, NT5C3A, COX6C, UGT8, BCAP31, ANXA1, TPP1, DDX3X, UQCC1, GLRX3, RALY, RAB3A, TXNL1, ATG9A, IDE, PEPD, CPT1A, GRHPR, HDGF, RAB8B, LSM7, BAG6, PSMG3, STX4, MIPEP, RRP1, FKBP2, SFXN1, CNP, BAG3, MAP2, RSU1, BAX, PRDX1, CLPP, ALG8, TOMM34, MGST3, PPP2R1A, ALG6, HK1, DECR1, ERH, MCM2, AP2S1, QDPR, NISCH, UBE2N, GAR1, C9orf78, HACL1, ZW10, UCK2, DR1, RALB, SMAP1, SPG21, SORBS3, IDH3B, SF3A3, RPN2, DUS3L, PCNA, CTBP2, LAMP2, PISD, RSF1, PLTP, RNF13, UBA5, SLC30A9, ARF5, APOO, TPD52L2, CAND2, DDX17, EFHD2, TMED9, PDIA4, COA1, ARPC4, SEC13, PTH2, EMC4, HINT1, SHPK, AURKAIP1, SNX1, VPS4A, STX18, LDAH, BRD4, EEF2, CRTAP, ARPC5, GCAT, DERL2, ITM2B, HMGCL, YIF1B, PTTG1, TRAM1, NAGPA, NUP50, ASAH1, SELENOI, MAVS, TMX1, AIMP2, COPG2, ACTG1, GPT, SYNM, FDPS, MSI2, ACOX1, USE1, MCAT, CNN3, HNRNPR, H2AZ1, DIS3, PPP1R12A, LYN, PARL, SLC25A15, RFC2, OLA1, HINT2, SFXN4, DFFA, FADS2, RAB10, TFAM, ANXA2, COQ6, CLINT1, TACC3, HELLS, MTA2, EXOC2, SUPT5H, PPIF, VPS45, MCTS1, PIGO, GET1, POLR2D, GLOD4, ACAT1, SRSF6, PPIL4, SCO1, MECR, SMC4, UBE2A, HCCS, TOR1A, TSEN34, CPT2, BZW1, HNRNPL, OMA1, ZMAT2, CLIC1, TMED7, SLC30A7, NOC4L, SRSF3, NPC2, AP3B1, NAA15, RBM14, NCLN, PXMP2, PPIB, SRRT, MCCC1, UBE2I, PSMD6, STAT1, RBMX, PTK7, DDI2, COPS6, GET4, TPT1, LMNB1, CTSA, DPH5, TMF1, GPN1, CPVL, CAND1, SYNC, NMD3, PFDN4, FAM3C, PFDN6, TFRC, MFF, SLC44A2, TMEM9, WDR12, CHUK, MPC1, PRDX4, CLN6, NDRG1, NUP43, SCRN1, BCAS2, DHCR7, SPAG9, OPA3, ILF2, DHFR, RDH10, NUP62, CSRP2, TIMM22, KDELR3, JMJD6, AP1G1, RMND1, DNM2, RAB1A, DPP3, CALU, AAAS, SNRPD1, SEC62, VAPA, CD47, NME1, STT3A, NPC1, GNAI1, ZMPSTE24, CTBP1, PEX14, SNX12, TTYH2, H1-0, SOAT1, SNRPD3, PIN4, COA7, HMGB2, UBA1, OPA1, TKFC, NCAM1, SVIP, TXNRD2, VASP, DBNL, GSTO1, SUMO3, HDDC2, SRP54, COPS7A, RO60, PIR, PSME1, KPNB1, SLC30A1, TUT4, RRP1B, DAD1, SRSF1, EMD, PABPC4, CLPX, ABHD6, ACACA, HNRNPC, RAB9A, IPO8, BID, GOSR2, EMC10, GSTM3, POLR1C, ALDH18A1, ENY2, RPL14, CAB39, SLC25A10, USP9X, RBM22, MIGA1, DDX42, NUTF2, G3BP2, FAS, MED23, INF2, COX17, RIDA, CCN6, BTF3, NCEH1, ACOT9

Column: CB-006-D5CB00171D-s002.xlsx-Volcano_STING_LKM-EntryName; CB-006-D5CB00171D-s002.xlsx-Volcano_STING_LKM-Entry
Genes (1578): NUP58, OSGEP, UBL5, ECE1, CLDN1, COPB2, TELO2, GMPR2, XPO6, PIGH, MFSD8, MGST2, PMVK, PREP, DDAH1, TBCE, LMNB1, PSMD1, TPBG, NRBP1, UBE4A, BST2, FIS1, OPA1, KRT86, REEP4, SDHB, PLS1, APH1A, TIMM13, RAB7A, DBNL, ATP6V0C, MCM2, GPX8, RAB35, PFDN1, MCU, TMED4, GHDC, GFM1, TRMT11, CPSF1, RALB, EMC7, COX20, HAT1, TOMM34, NBEA, DHX15, FAM3C, CORO7, ERO1A, ZW10, PSMD7, RER1, SMAP1, FAHD1, DIS3, CYB5A, RCN2, CYBC1, NPLOC4, TMED1, HNRNPR, LETM1, MGME1, RFK, HACD2, MAPK1, RAB1B, TPP1, SCYL1, HK1, CLPB, RAB12, HDHD5, RAP1B, TXNRD1, CPSF6, C5orf15, PRMT1, STK4, SPAG1, SAE1, MSTO1, AMOT, SF3A2, PSMD8, LSR, MMAB, PRDX2, RAB29, F11R, IDH3B, PODXL, KIF5B, MTFP1, SNX3, MRI1, LUC7L, TIMM50, TSNAX, MPC2, GRIK4, TACO1, EIF1, GSTO1, RFC5, CARM1, MTOR, SYPL1, RNF13, ENY2, SCFD1, PYCR2, HOOK3, CIRBP, NOSIP, BCCIP, ENPP1, ITGAM, CNDP2, RGS11, SAR1B, IDI1, STX3, ARPC5, ACACA, RBBP4, GNB1L, CDK5, PPP1R3A, HADHA, RSRC2, TAF15, MAP1B, PAK2, VPS35, TLE3, SAAL1, ARMC6, NOP9, AP1B1, PHGDH, SUPV3L1, PPT1, NAMPT, PREB, FUS, MCM5, OMA1, DDX21, PPP4C, IGF1R, PSMD3, HMGB3, IST1, ZFPL1, KDELR3, NMT1, CD81, TRNT1, BAG6, DDX18, LMNB2, EXD2, VCL, PPM1G, THOC3, FAF1, RPRD2, RBBP7, MTCH1, ALG2, STMN1, COG5, SND1, MTPN, PLP2, PAIP1, PPIE, GNAI3, ILK, TMUB2, MECR, FSCN1, NEFM, SRSF4, NRM, SLC30A5, ALG6, SMARCB1, GPAT4, DCTN2, DUS3L, POLR2B, TMX4, MBOAT7, RBX1, SGPL1, CLN3, HMGCL, ELOB, PDE12, XRN2, OGA, PLOD1, BAX, XRCC5, RTN1, ASH2L, RAP1GDS1, EHD1, FLRT3, AAMP, SYPL2, EIF3H, TOR1A, SMDT1, PEBP1, PEPD, MYCBP, AP2A2, RTF1, ALCAM, ANXA7, MFN2, NPTN, UBE2K, PVR, RTRAF, CAMLG, NSUN2, HEXB, RBM12, SPTBN1, RP2, BCAP29, WDHD1, YRDC, CPSF2, PTGES2, BTAF1, P3H1, GRHPR, ACSL6, QKI, FUBP1, ERG28, BRAT1, SPCS2, SFXN4, UBA6, PSMG2, FLOT2, SELENOI, SGPP1, NCDN, EMD, NAA50, PTCD3, PAFAH1B1, PCNP, AP2M1, CD63, TBCB, SAMM50, DNPH1, TMX1, CALU, SKP1, ALG1, HNRNPU, COA3, ATP6V0A1, HACL2, SF3B5, ATP7B, STRAP, PABPN1, CSE1L, BTF3, PKP1, EEF1G, U2AF2, SLC46A1, DDX42, SDHA, EIF3E, FMC1, KTN1, CWC22, FABP5, HGS, RAB4A, PPIA, GSTK1, POLR2G, NME7, SV2A, CLCC1, MTX2, CRKL, NUBP2, SRP72, COTL1, CLPP, RBM3, DPH5, QDPR, G6PD, HIBCH, EFHD2, ADH5, LSM3, BRK1, SET, GHITM, VAMP2, CDK1, YIPF3, SRP54, PLCG1, CLIC4, SYVN1, SC5D, WLS, DHFR, OGT, RBBP5, PTPRF, DPM1, DRAM2, XPO7, AHCY, NPC2, NAA15, KYAT3, ANO10, RAB21, IFT27, CUTA, KRT34, ATP6AP2, NUCB2, MYG1, HSPB1, OCRL, ENPP4, SNRPD2, SHPK, AP3D1, ENSA, NOP58, DDX50, AHSA1, TMX2, SELENOS, PTGFRN, ATG9A, COQ8A, RAB24, NSF, DPM3, CHTOP, WDR44, ATP5PO, MCM6, DDX5, VPS4B, PON2, GAA, ACOX1, DDB1, ALDH18A1, ISYNA1, TRAP1, MCCC1, TXLNA, NUP88, TIAL1, PFDN6, NENF, GPN1, CNIH4, CANT1, PLTP, CIAO1, CSNK2B, VAMP4, CAV1, DDI2, STAM, COX7B, MOXD1, SORBS3, NIT2, COPS7B, PSME2, TYRP1, AZGP1, TKT, COQ6, DCAF7, TTYH2, SSU72, TMUB1, PIGG, TPD52L2, SRPRB, FKBP3, SFXN1, HM13, RBMX, STX5, SCFD2, RAB5A, SNX2, ERP44, ATP5MK, PPIH, CPNE3, TPMT, OSTF1, EBP, GOSR1, VDAC3, SNRPD3, SREK1, DCPS, MOGS, COPB1, PTPA, GAMT, CSDE1, EMB, PYGB, UGT8, ELOC, CFDP1, ADD1, GDE1, XRCC6, SLC25A14, RBM14, PCCB, MFF, SART3, MRC2, RAB5B, ADPGK, PTGR2, CALR, PEX13, REEP6, POF1B, NTMT1, API5, CELF1, GRIK1, SRP68, CKLF, ARL6IP5, PRDX5, BET1, SLC25A15, BCAP31, CAND2, TRAPPC14, VAMP8, DLD, SYNM, IPO9, SRRM1, SDK2, CERS2, PCNA, PBDC1, STT3B, COPG1, ACOT9, TPT1, EIF3F, USE1, TFRC, PA2G4, PDXK, ENAH, RMND1, SVIP, SRSF8, RRM1, COX5A, PANX1, COPS8, AP1M1, HCCS, TMED7, SRRT, TRABD, PDCL3, SUMO1, STING1, CUL3, NONO, SLC30A9, AIFM1, BNIP1, SF3B6, TOMM20, ACSL4, PPIL4, PPID, RALY, NFS1, RAB9A, PARP1, OTUB1, KLRG2, SUMO2, NDC1, PFDN2, PPIB, UBXN8, CLINT1, CDK2, CLU, AHSG, ORC6, TIMM22, PMPCB, MMS19, ACAT1, PTPRA, COA7, HINT2, UBA1, UQCC1, DNAJC19, YKT6, AP2B1, VTI1A, ORC5, CISD1, CERS6, ETNK1, EMC10, KRT85, VTA1, MCAM, VPS28, EEF2, PROCR, BLVRB, C9orf78, STAT1, RCC1, TPM3, NOP56, CNN3, GALK1, PISD, MMGT1, ACTG1, RCE1, PLOD2, CNPY2, EIF3I, SPART, NEMP1, AP3M1, SF3B2, EDC4, SRSF1, NKAP, AIP, SLC25A32, PGAM5, PLPP3, ACOT2, PFDN4, GYS1, COPA, FKBP5, PABPC4, SNX4, QSOX2, RAB10, EHD4, MTCH2, G3BP2, SNX5, PRPF19, ALG5, ABCD2, OAT, TMED5, ALG8, SUPT5H, ZMAT2, VAPA, KIF11, PAM16, CHPT1, TOR3A, RNF40, PPP1R12A, HMGN1, AJAP1, XPOT, DERL2, HDAC2, EYA3, CPT1A, IKBIP, ACTN1, ATG3, PEF1, DCUN1D5, CDV3, DNMT1, REEP5, SCO2, SGTA, DPP3, PDIA6, FHL1, ACAD9, COPS4, ARMC1, PGM1, PEX16, ECI1, CHP1, VPS25, AGPS, GLRX3, PRDX3, NCAM1, TWF1, GLRX5, STIP1, SRP19, LDHB, CUL1, NXN, MPZL1, TMED2, APOL2, RBM25, H1-0, MLEC, NPC1, COQ5, PDCD6, HMGN2, NTPCR, RRP12, GOSR2, CAP1, GNPNAT1, ABCD3, MSI2, NAA25, GNAQ, GOLM1, DR1, CSTF2, CNOT1, HNRNPF, RFC2, ANXA1, SBDS, H2AZ1, RAD21, COX15, SYK, SLC31A2, EMC3, BROX, UBE2I, UBE2A, PIR, HDGF, UCHL5, CCAR2, ATXN10, MPI, UCK2, CD320, RBM26, TRUB1, SCO1, COX14, HNRNPC, GFPT1, ARCN1, ECD, FITM2, CAND1, TTC27, SRP14, PEX14, UBAC2, UPF1, DDOST, MYL6, MYDGF, IPO7, TCEA1, SCRN1, HNRNPK, DCTN1, UQCRB, RTN4, ABCC4, OPA3, UBXN7, VAMP7, RFT1, ACLY, MCMBP, RIF1, UBE2Z, ECH1, PSMG1, FAF2, MSH6, RAN, JTB, RAD50, COX18, UQCR10, TRMT6, DCXR, RPN1, HDHD3, ARL15, TNPO1, SHOC2, MEMO1, HACD3, PRAF2, ERP29, STAG2, DFFA, NUTF2, CSN3, OSTC, MGST3, TMEM259, TOM1, TPD52, QTRT2, HNRNPD, SAR1A, MOB1B, PSMD2, RRAS2, APEH, YIPF5, COQ9, RTN2, AAGAB, FLNA, UFM1, COG3, BSDC1, UQCRC2, LYN, SNX27, CD151, CDC45, ARL3, MAVS, MIPEP, WFS1, PRORP, PHB1, SMC1A, TECR, PLEC, STX8, CNP, TPM4, RRP1B, MCTS1, NDRG1, NOLC1, MUL1, NOC2L, EXOC2, HEXA, TIMM21, DDX17, NDRG3, PSME3, GANAB, TSFM, CKAP5, UBE2N, GCDH, ARL2, ALG14, RDH11, CHID1, SEC62, UBXN1, RHOB, TBCD, PPP5C, VAT1, BOP1, DTD1, ALG3, MTREX, ARF5, IDH3A, KPNB1, CPSF3, GPD1L, GPAA1, KLC1, DUT, RHOG, CDC37, ASPH, MYADM, UBA3, SMU1, PSMD4, RCN1, BPNT2, PTTG1, CD276, SMC4, TXNL1, ROMO1, PRDX4, FNTA, CMC1, LSM6, STX16, UQCR11, HSPA9, TRAM1, TRMT1, NAA10, ACBD3, HEBP1, RAC3, PDIA4, TMED3, UBXN4, SRPRA, DAD1, NCLN, MXRA7, GPD2, ILF2, NPM3, SCRIB, EIF3A, DKC1, PSMG3, PCCA, RAP2C, TSEN34, HK2, ITM2B, SLC33A1, RTCB, HYOU1, HEBP2, CERS1, ACAA1, GSTM2, USO1, MCCC2, SNX9, MYH9, ZYX, PPM1L, COPE, ANXA11, SLIRP, H2AC25, MT-CYB, SSRP1, NUCB1, COX6C, RINT1, FKBP8, ARV1, DCUN1D1, VWA3B, PLIN3, AIMP1, KPRP, EXOC8, EMC1, PRRC1, HADHB, HDAC1, CD99, AMFR, RAB18, CDC42, RABL6, GET4, RBM4, NEFL, TTC1, GNAI1, GGCT, NUP54, RBM22, IMPA1, GSK3A, CSK, PTMA, AP3S1, PPP1CA, SCD5, UFL1, PPP2R1A, TOR1B, ATP5F1E, GNPAT, BRD2, PABPC1, HINT3, EXOC7, TIMM29, AGTRAP, SCN2A, COQ3, GSPT2, SYNC, FBXO7, TAMM41, GFPT2, PNPT1, GIPC1, MTX1, CDK4, LSM12, ALDOA, ACSL1, SUMO3, RAB3D, TIMM44, TRIM4, OLA1, HMGB1, VAMP3, AAAS, NUP43, DHX38, GCN1, FLNB, MAIP1, PARL, TMTC3, DHRS7, PRDX1, HPRT1, SLC31A1, RAB13, NUDC, ERMP1, CNOT9, GET1, HCFC1, GDPD1, SF3B1, PCID2, DDX6, BAG3, SMC2, SYMPK, XPO1, RDH10, RAB8A, TFAM, HNRNPL, RPL14, MRE11, SNW1, PLOD3, PGAM1, NUCKS1, KHSRP, CADM1, CERS5, PDCD5, SLC61A1, EIF3D, ESYT1, EIF3L, ETFB, HSDL2, PIGU, AP3B1, ASIC1, AP1AR, ATG4B, VAPB, CUL2, USP9X, TM2D3, DCAKD, CSTF3, JAM3, CMC2, EWSR1, ANXA5, EIF3K, TBL2, G3BP1, COQ7, PRPF31, GMPPA, LMAN1, SUMF2, TOMM40, TWF2, RAB1A, PPIF, EEF1B2, SNRPD1, FDPS, FKBP2, TRIM28, SRSF3, EMC8, PGM3, TMA7, PIGT, GTF2I, AP1S1, CRTAP, APMAP, SARNP, MPC1, PHF10, VPS29, CLCN3, LMBRD1, FTO, PPIL1, PIGK, PEMT, CHERP, TSN, XPO5, TPR, ACADM, STK26, FADS2, IPO8, DDX46, CNIH1, PNKD, GNA11, ARPC2, PELO, AASS, BRD4, TFG, YIPF4, EGLN1, SLC30A7, VDAC2, VPS45, DDX3X, MAP2, ETFA, PIGO, NUP98, UBE2T, MTAP, SPAG9, SKIC8, SBNO1, P4HB, SNRPA, MATR3, SYAP1, ACTN4, MBD3, IL3RA, BPNT1, SDC1, SPG21, HINT1, PUM1, APOO, RAB8B, DNM1L, NUP85, BDH2, IPO11, ATP5PD, RFC4, DLG3, GSTP1, EEF1A1, CD47, PGK1, DNM2, CAB39, SRSF6, RAB5C, STX10, EMC6, STOM, SRSF2, LAMP1, LYRM7, CLGN, THEM6, DEGS1, SPCS3, ABCB7, BUB3, UQCRC1, RHEB, TBCA, BZW2, AP2S1, GLTP, DDX23, RRP1, GDAP1, SCYL2, FEN1, EIF3M, GRB2, UMPS, TXNRD2, PGP, ANXA6, SF3A1, UGDH, PTH2, DDX54, OSBP, MCAT, VDAC1, SRRM2, DRG2, TIPRL, MICOS13, RACK1, KRT35, SFXN2, HMOX2, MTDH, MCM7, CIAO2B, ISOC2, PTK7, ADK, CTBP2, ORC4, TIMM23, ARF6, GNAI2, MAT2B, SEC13, SLC30A1, VPS4A, EFNB2, NUP62, SF3B3, CBR1, SPNS1, COPG2, UQCRQ, GAR1, KDSR, CCT6A, CTSA, GSTM3, CPT2, TP53RK, MAP4, RNPS1, STAT3, XIAP, LMF2, PAK1, COG7, SYS1, BAK1, DEK, APLP2, ATG7, UBE2S, NCEH1, HIGD2A, ATAD1, COPZ1, PDS5A, THOP1, TCAF1, GMFB, MCM4, PGM2, SNX6, SLC25A10, RAB6A, UFD1, PXMP2, TMX3, YIF1B, AP1G1, MFAP3, COQ8B, UBE3C, PNISR, GRWD1, SF3A3, SLC44A2, WDR4, LARP4, CLPX, BID, FAS, DENR, LIN7C, ITM2C, BZW1, HAX1, COA1, LGMN, STX7, LMAN2, ELAVL1, RBM39, LDHA, HELLS, NCBP1, TNPO2, SLK, IRS4, PUS7, TNPO3, NDE1, DHCR7, TKFC, AGK, PRPS2, SACM1L, APEX1, STX6, DDX1, WDR12, CCN6, PCBP2, NPM1, ANO6, JAGN1, GPM6B, DRG1, NKRF, EPHB4, CD9, RHOA, CUL4B, VMP1, HNRNPM, FANCI, CDK6, BCAT2, TIGAR, CWC27, CHUK, MGAT2, PPME1, SEC63, RAB34, NUP37, SLC44A1, HUWE1, SDC2, GNA13, CCNB1, PCBP1, KIFBP, MFN1, DDX20, PSME1, EMC4, TLN1, HDDC2, ATP5ME, LBR, PPP1CB, OXSM, YIF1A, CLIC1, COPS6, NOC4L, RTCA, PARK7, CAPZB, XPC, SSBP1, IWS1, UBE2O, EIF3G, DECR1, GMPPB, WDR1, ACTB, ECI2, PIN4, PSMF1, NUDT21, ACSL3, POLR2C, SURF4, PNPO, GPT, OXSR1, TTC38, ARL1, RIDA, NAGPA, P4HA1, MCM3, PDIA3, TMED9, RHOT2, BCAS2, DSC1, UQCC2, JMJD6, ECSIT, IDH3G, ODR4, PSIP1, PEX3, U2SURP, ARIH2, SRSF7, ASNS, STIM1, ACOT7, MIF, MFSD1, RDH13, AIG1, MESD, MPP2, ARF4, UAP1, DCPH1, ARPC4, UFSP2, GLMN, MSMO1, EMC2, CYCS, PIGS, HMGB2, COX17, IPO5, COASY, CBX3, ISOC1, WDR41, CHD4, IPO4, PPM1F, MTA1, CDIPT, NFU1, RBP2, PRDX6, COG8, RBM17, PLD3, RAC1, COX11, IFT25, RSF1, GGH, NUDT5, ABI1, DCD, UBR7, PRKDC, COX5B, LDAH, CPVL, NMD3, COX16, H1-10, TAP1, LMBR1, FBXO22, WDR77, ESYT2, POLR1C, CD58, GRSF1, CNNM3, COPS7A, VASP, RTN3, EEA1, STT3A, UQCC5, TRA2B, RPN2, PKN2, COPS5, ADRM1, DLG1, UFC1, VTI1B, RBM8A, POP1, COMT, RDH14, RCC2, TOP1, PYGL, CISD2, RAB32, MSH2, RHOC, ARL8B, CCAR1, GBF1, DSG2, WDR18, CCDC6, PIN1, SNX12, PPP6R3, TOMM22, ATP5MG, PSPC1, STON2, LSM4, CLN6, CALD1, STX18, EMP3, CIP2A, SFPQ, ARPC3, MPV17, ILKAP, SNX1, RNF20, EEF1D, AUP1, ZMPSTE24, STX12, MGST1, DHRS3, WDR82, KDM1A, DSG1, SON, AURKAIP1, SMC3, EXOC5, GNS, CSN2, YIPF6, RAB2A, TMF1, CTCF, CD82, SRSF5, PRPS1, CASQ2, ABHD6, NME2, MYH10, DHX9, SUN2, TTYH3, NUMA1, TFB2M, CDS2, SCPEP1, GINS3, NSDHL, STX4, ALDH2, HSDL1, PFDN5, ILF3, RAP2B, DHRS4, NUP50, LAMP2, ZC3H4, STUB1, CPNE1, ERH, FKBP4, IGF2R, TRIR, ABCE1, RSU1, ANXA2, RRBP1, RAP1A, TDRKH, B3GALT4, AIMP2, CKAP4, IFIT5, TRIP12, NUP93, GRK6, RIOK1, RO60, PEX19, PSMD6, CD2AP, DAG1, EIF3B, GPM6A, LSM7, C1QBP, IDE, HMOX1, PHB2, LASP1, ITPA, MTA2, HSD17B10, UBE2M, FZD7, ASAH1, RAB14, CTH, CTBP1, DERL1, BCAT1, RAD18, BET1L, CSRP2, GLOD4, PLIN2, RPAP3, CMBL, PUF60, NME1, EI24, UBA5, LMNA, SCP2, RALA, PI4KB, TPP2, RGS10, SUPT6H, TMEM9, NASP, CDS1, NT5C3A, PTBP1, GOPC, HACL1, CNBP, TTC4, BLMH
